Paper: PMC4040148
Gene lists read by software from the paper's tables and supplementary files (Rummagene). Names were converted to human gene symbols, whatever the organism studied; row order is not kept.

Column: nihms543078.nxml--Gene
Caption: from 650 families, disease-causing heterogeneous dominant mutations were identified in 41 unrelated families (6.3%) (**Table 1**)  Genotypes and phenotypes of 41 families with mutations in 17 known autosomal dominant CAKUT-causing genesMmBMP7A3068-22CDC5LA4171-21CHD1LEYA1GATA3HNF1BA2921-12A2326-11PAX2A1743-21RETROBO2SALL1A3687-21SIX2SIX5
Genes (12): SALL1, RET, HNF1B, EYA1, ROBO2, BMP7, CHD1L, PAX2, CDC5L, GATA3, SIX5, SIX2
